Gene lists read by software from the paper's tables and supplementary files (Rummagene). Names were converted to human gene symbols, whatever the organism studied; row order is not kept.

Genes (25): BCL10, CNST, HCLS1, UBE2D3, COASY, VBP1, PHF11, ATP2A2, EFHC2, GLO1, PTGES2, COX5B, UXS1, DCN, CAMLG, SET, CDK2AP1, PTPN4, TOR1A, RGS18, PIK3C2A, C1GALT1, AKNA, FYN, DLGAP4
Column: Table8.xlsx-Table_S8-Unnamed_1

Paper: PMC12682756
